Source: Rummagene, which extracts columns of genes from supplementary tables. Genes are given as human symbols even where the study used another organism, and not in the table's order.

Genes (830): MET, RNF43, SLC22A3, BNIP3, PIK3R2, GOLGA5, PRSS1, AR, GRIN2A, ELAC2, CAPRIN1, STAT5A, KIF1B, H4C6, BCL11A, FH, ROS1, NUF2, SEC31A, GOPC, H3-3B, ERG, TCF3, MITF, NFE2L2, GAS7, DNMT1, PCSK7, CIC, PIK3CD, RPS6KA2, LRP5, NPR1, ACVR1B, PAX5, SLCO1C1, PIK3CB, PDGFRB, PTPRJ, SRRM2, AHRR, PAX8, CD8A, EED, FAT4, XIRP2, TAF15, PIK3C2B, FOXL2, CD274, CDH2, NDRG1, PDGFRA, PARP1, BRIP1, ARAF, NPHS2, DICER1, CEP57, FGF3, TRRAP, TBX22, RTEL1, RRAGD, NUDT3, HMGCR, RUNX1T1, PHOX2B, SPEN, DDR2, SETDB1, SPATA17, NIN, SAMD9, POT1, NPM1, ITGA10, DROSHA, EPCAM, TSC2, FASN, FCGR2B, CHN1, KAT6B, YWHAE, NR4A3, CD36, SLCO1B3, AIM2, FANCA, TSHR, H3C3, NOTCH1, GSK3B, FRMPD1, DDX10, GATA3, DNMT3B, PLEKHG5, RPS10-NUDT3, RAD50, PSMA7, MST1R, LTF, HEXIM1, ERCC4, CCND2, SPI1, KLHL14, KCNH2, COMT, SOCS1, RBM15, MTRR, CCDC141, CSF1, DSP, FANCF, ARHGEF12, AURKC, IKZF3, ABCG2, GFI1, CUX1, RICTOR, CUL1, POR, CYP2R1, RANBP17, HMCN1, SLC16A1, DRD2, TUBB6, ERC1, HOXB13, ITGB2, ADGRL3, MCCC1, CIP2A, MYH9, KMT2A, FBXW7, APOA1, PFKP, HNF1A, PTPRT, GATA2, ERBB3, ARHGEF26, CARD11, PTEN, TFRC, LIFR, CDH6, SETD2, MEN1, ZNF384, ACSL6, CYP3A4, LTBP2, NRP1, P4HA2, RPS10, MYB, CRTC3, XPO1, THRAP3, SMAD2, TCF12, PEAR1, NTRK2, STAT6, BLID, GOT1, TRIP11, TWSG1, TLR4, CD79A, PLCG1, FGF14, ALK, CENPF, ETV5, FAT2, DMD, COL1A1, H3C2, ALDH2, CCL19, SMAD4, PRDM1, PMS1, SLC16A4, AFF2, FIP1L1, PIK3CG, SMARCB1, BRAF, SOX10, AHR, FKBP9, LRP1B, TET3, EBF1, NPPB, MC1R, TYK2, THBS1, MAP3K1, EXO1, KIT, SNX2, PAX6, MSH6, MRGBP, MLLT1, FOXP2, SRC, MSI2, MYH11, LRRTM4, ENKD1, CTNNA1, PYGL, RIPK1, ZSCAN20, ABCC2, PHLDB1, INSR, DIS3L2, STAT5B, MLLT10, PTPRC, PSRC1, BCHE, PLCG2, USP9X, SFRP1, TRIM33, FGFR2, SIGLEC10, PALB2, GOLGA4, DDX3X, ACE, TSC1, SARDH, SF3B1, TGFBR2, ARHGAP26, TAF12, PIK3CA, MYSM1, TFG, SUZ12, EPHA7, RAD51, PRSS37, BRCA1, NTRK1, RB1, FKBP1B, H1-4, KDR, PCDH9, NBN, PKHD1, PTK2B, ABCB11, AKAP12, SMC1A, CYP2A6, STAT3, BARD1, GNA11, HDAC4, EXT2, FANCB, LMO1, NPAT, BTK, TRAF5, DOT1L, EIF4A2, HAS2, AFDN, IL21R, FAT1, MED1, EXT1, NLRP7, ANTXR1, TBXT, CAMTA1, MDM4, PRDM9, ITGA9, MRE11, CHD6, PRRX1, CDX2, CLCA2, TNKS2, FLT3, PTHLH, ZNF320, MAGI1, LRP6, ZNF331, SEMA3A, DOCK2, PPP2R1A, GPC3, RNF213, PEG3, ADGRV1, GALNT17, HOXA3, SMOX, NOA1, JAZF1, FANCC, KDM5C, SRGAP3, PBRM1, CACNB2, RNASEL, HOXC13, RAF1, PLCB4, ITGB3, ESR1, COL1A2, B2M, SLIT2, IL11, CREB3L1, PIM1, SHCBP1, ZNF276, CYP2B6, GRM8, AMER1, CASR, ZNF521, MALT1, MAP2K4, MLLT3, CASP8, FANCE, PMS2, KL, GNA13, ARNT, TRAF7, GEN1, MARK1, KLF4, BRCA2, ROBO2, NUP214, AFF1, DNMT3A, IKBKB, SMUG1, RIPK4, SLC34A2, THSD7A, VKORC1, STK36, DRD1, PTK2, FANCI, KHDC3L, EP400, KEAP1, TAF1, JAK1, COL11A1, LPP, ACSL3, LRIF1, CYP1A2, TOP1, SOX9, SLCO1B1, HIP1, EPC1, NCOA2, ABL1, MECOM, CES1, RARA, CYLD, IKZF1, ITPKB, TNKS, SLC47A2, AIP, JAK2, NF1, AXIN1, MAFB, ACKR3, RIF1, AXIN2, RGS20, PTGIS, SLC15A2, EPHA10, PTGS2, PER1, TRIM24, ELK4, RPS7, MEF2D, PXN, KDM5A, ABCB1, NHERF1, SLC2A1, PLK2, H4C13, MYBL2, IKBKE, MAP2K2, SEMA3E, SLC47A1, SRSF3, SOCS3, NR3C1, NTF3, DNAH5, CA9, DEPTOR, PTPN3, STX11, TPM3, IGF2R, REL, EMSY, BMPR1A, STK11, BCL11B, BRD4, CSMD3, AXL, PDE4DIP, PLXNA1, XRCC5, TERT, ATP10D, HTR2A, TCF4, NT5C2, ZMIZ1, TCL1A, BCR, SEMA5B, SLC6A3, MYCN, MAOA, ADGRB3, FLG, GUCY1A2, CREB1, KRAS, ANKRD37, USP42, RPTOR, ERCC2, BCL2A1, ARID4B, SMC3, FGFR1, CNTRL, ATP2B3, SEPTIN6, DDX6, CDK12, SLC6A2, CDH1, SPINK1, CHEK2, NFKB2, SMO, HOXA9, ABCD2, HSP90AB1, HOXD11, DCC, YTHDF2, FANCM, BIVM-ERCC5, GALNT3, CYP2C8, FGFR4, NFKB1, MUC16, MTOR, CBL, CCND3, UTP11, CDKN2A, LAMP1, SLX4, PDPK1, CDH11, DBH, MYO18A, RRM1, PGAP3, NRAS, NOTCH2, XPC, FKBP5, RHBDF2, FUBP1, NLRP1, PRKDC, SEPTIN9, RIMS2, ALOX5, FAS, AFF3, MAP3K7, NCOA4, NCOR2, PTCH1, CCDC63, PRDM16, SGK1, ARHGEF11, UIMC1, LHFPL6, SCN5A, FLT4, PTPRS, PAK5, CDKN3, PLK1, SMARCA4, RNF2, ANTXR2, EZH2, CSF3R, MARK4, SETBP1, JAK3, IRS2, ATRX, FGF23, RET, SLC38A6, NUMA1, STIL, STXBP2, ANLN, GLI3, GLMN, FOXO3, NFIB, PTGS1, UGT1A1, ETS1, ATP10A, MSH3, OBSCN, KMT2D, DDX5, PSIP1, TP53, EVPL, BUB1B, FANCD2, CYP2C18, ARID4A, CACNA2D1, CLTCL1, FN1, MKI67, ADD3, FLT1, RALGDS, ATR, MLH3, CACNA1C, ADAMTSL3, PCDH15, ITGA3, UNC13D, GLCCI1, GNAS, NSD2, CEP43, ADAMTS20, NSD1, ZMYM2, NEBL, ITK, SOS1, ERBB4, HK2, CTCF, SLCO1A2, ABCG1, AURKB, FOXR2, WAS, CDC73, CRBN, EPHB1, SPECC1, FZR1, ERBB2, BCOR, GIT2, TAF1L, IKZF2, ROBO3, CXCR4, GALNT12, CDK4, BCORL1, RPN1, SF3B2, CSMD1, TNFRSF13B, MTR, SBF2, MAGEA1, CYP1B1, HSD17B7, ROBO1, RPL22, EPHA5, CD58, FAT3, WDR36, GABRA1, SFXN4, WRAP53, EPHA3, NELL1, SENP5, ARID5B, SLC22A1, EAF2, HIF1A, PXDN, SYNE1, PCLO, SMAD6, PDCD1, TOP2A, NDC80, PAX3, ARHGEF7, AKT3, ATM, SLC38A3, HECW1, EPAS1, VTI1A, ELN, CCDC6, TBXAS1, SUFU, EP300, CSF1R, HAX1, OPTN, CLTC, ARHGAP21, KAT6A, JAKMIP2, BCL6, RABEP1, FOXP1, ABCA12, ZNF490, UBR5, FADD, NCOA1, MYOM2, FOXA1, WDR48, INHBA, ACVR2A, NOTCH3, GRK4, MXRA5, LRRFIP1, ASXL1, KTN1, TNFAIP3, FBXO11, NUP98, MTUS2, HDAC1, PTCH2, WT1, HTR1A, MRTFA, LTBP3, SRSF2, SLC22A2, EPHA2, PGR, NTRK3, INSL6, BRD3, INPP4B, MAX, KDM6A, PTPN11, PTPRD, MORC2, PPM1D, HRAS, NALCN, CD44, IL7R, PRKAR1A, SMAD3, ABCC5, ZIM2, ZFHX4, SLCO2B1, PAX7, PML, ZBTB16, WRN, DPYD, SNX29, FGFR3, MAML2, JUN, APOB, KMT2C, TCF7L2, MLLT6, GMPS, PCDHGA2, RAD21, KIF5B, CDH10, MSR1, DDX41, ARID2, H3C11, TGM7, KMT2B, MMP2, ARID1A, STAT4, MSN, ZNF423, CHCHD7, CCDC18, KLHL6, SHOC2, FOXO1, BDNF, MLH1, UACA, ZNF217, LTK, CIITA, TP63, PRF1, BCL9, KNL1, BORCS8-MEF2B, TAL2, ERCC3, GBGT1, AFF4, ETV4, BLM, NUTM1, ICAM2, CTNNA2, MAP3K8, PIK3R1, KLK2, STAT1, MBD4, DAB2IP, ERCC5, CACNA1S, TET2, NAA16, EPHB2, FGFR1OP2, USP6, KIAA1549, MED12, BAP1, STAG2, H4C9, SYK, RUNX1, NHP2, COLEC12, PHLPP2, AKT1, CTNNA3, ANKRD26, ARID3B, NCOA3, NF2, FMN2, CHD1, RASA1, PCDHB6, TET1, DTX1, MBD1, IDH1, APC, POLE, GPHN, NCOR1, GREM1, CBLB, CREBBP, FUS, MRPL3, SDHA
Column: 41467_2018_4278_MOESM10_ESM.xls-Table_7-Gene_name
Caption: enrichment in CRC driver gene mutations of APC, TP53, KRAS, PIK3CA, SOX9, SMAD4, and FBXW**7**  Supplementary Data 7

Paper: PMC5935683 (part 3 of 3)
